Paper: PMC11866393
Source: Rummagene, which extracts columns of genes from supplementary tables. Genes are given as human symbols even where the study used another organism, and not in the table's order.

Column: sj-xlsx-1-cix-10.1177_11769351251323569.xlsx-Table_S6-Unnamed_2
Genes (115): TNC LAMB2 LAMB1 GRN TGFA ANGPTL1 PDGFD WNT7B TNXB CXCL3 ANGPTL2 EREG ANGPTL4 DLL4 PDGFB COL1A2 PECAM1 FN1 BMP5 JAM2 VEGFB PDGFA LAMA2 SELE CCL5 COL4A4 SEMA5A AGRN APP FGF4 F11R ICAM1 TGFB3 TNF NAMPT GDF15 COL6A3 THBS3 PTPRC LAMA5 CCL3L1 EFNA4 VEGFA COL4A2 JAG2 TGFB2 TGFB1 FGF7 CXCL2 ICOSLG COL4A1 LAMB3 CXCL12 LIF CSPG4 PROS1 BMP2 SEMA3F C3 POSTN LAMC1 CCL2 GAS6 SEMA4D ANGPT2 OCLN CD46 CCL11 NECTIN1 CD99 SEMA7A CDH5 HSPG2 WNT2B CCL3 HGF EDN1 HBEGF MIF IGF1 THBS2 COL6A1 SEMA6B COMP VEGFC AREG MPZL1 PTN ESAM PTPRM JAG1 LAMA4 COL6A2 CCL4 TNFSF12 CXCL8 FGF2 THBS1 CDH1 CADM1 COL1A1 NEGR1 CXCL1 ADM THY1 MDK ADGRE5 PGF EFNA1 CD86 SEMA3C ITGB2 CD96 SPP1 JAM3

Column: sj-xlsx-1-cix-10.1177_11769351251323569.xlsx-Table_S6-Unnamed_3
Genes (73): PLXNA2 NOTCH4 CD47 TNFRSF1A IGF1R CXCR4 MPZL1 ACKR1 TGFBR2 GLG1 JAM3 SORT1 TNFRSF12A CD96 CALCRL EDNRB CD28 NOTCH2 ICAM2 NOTCH1 EPHA1 JAG1 JAM2 MRC1 PDGFRB CEACAM1 SDC2 OCLN PTPRM PLXND1 ACKR2 ICOS ESAM CDH1 CD55 NEGR1 MET F11R CD44 PVR EPHA2 PLXNA3 LRP1 PECAM1 SDC1 NECTIN4 KDR PLXNB1 EPHA3 ACKR3 EDNRA NECTIN1 NOTCH3 ICAM1 CDH11 INSR CD74 NUCLEOLIN PLXNC1 SDC4 CADM1 CDH5 DAG1 EGFR VCAM1 FLT1 TNFRSF1B PDGFRA CD99 PLXNA1 FGFR1 AXL PLXNB2

Column: sj-xlsx-1-cix-10.1177_11769351251323569.xlsx-Table_S6-Unnamed_8
Genes (42): ITGB2 CD46 CHDH CD99 PTPRM NAMPT THBS1 GRN SEMA3B MPZ APP TNF FN1 SELE EGF OCLN SPP1 CSPG4 CD96 CDH5 THY1 VEGFA TNFSF12 CRYGC MIF IGF1 ESAM RNASE2 PECAM1 PROS1 CD86 F11R LIFR HGF ICOS PTPRC AGRN CALCR SEMA3F ADGRE5 PTN CDH1

Column: sj-xlsx-1-cix-10.1177_11769351251323569.xlsx-Table_S8-PPI_network_top100_genes
Genes (100): SRSF10 ETS2 NFKBIZ UGP2 PIM1 CHTOP MAP3K8 PIP5K1A DUSP10 FOXC1 H1-4 MSMO1 SKIL JAG1 GADD45G TRA2A HSPB8 CCDC12 AHCY IVNS1ABP MAP3K2 TAF1D MT-ND4L MTF2 SAT1 MT-ND2 FGF4 BCL3 BCL2L11 ETNK1 NECAP2 KANSL1 HES1 DNAJA4 COQ7 TUT7 BAZ2A CHORDC1 ZNF821 RSRP1 CHD2 VPS37B ID3 ZNF217 YAF2 TNFRSF10B RNASEK TANK KLF5 MT-ND5 SOX4 CHERP PIM3 TRIB1 ERN1 ELK4 HSPH1 DUSP2 MSL1 FNIP1 EIF5 CCNL1 OAS1 BMP2 ZNF207 PMAIP1 IL20RA TRA2B SERPINH1 MT-ND4 ESF1 MAFF SAV1 IER2 H2BC18 ATG12 KHDC4 POLR1H AEBP2 SLC25A3 MT-ATP8 SPOCD1 TGIF1 NRARP RAI14 ASCC3 TMEM165 ING1 HNRNPA3 CDC42EP3 ARGLU1 TIFA NR4A2 MT-ND3 SF1 TIMP3 DNAJB4 PNN NFKB2 PELI1
